Gene lists read by software from the paper's tables and supplementary files (Rummagene). Names were converted to human gene symbols, whatever the organism studied; row order is not kept.

Genes (9): C12orf57 C2 C3 C4A C5 C6 C7 C9 PRB3
Column: sensors-11-04656.nxml--Catchments
Caption: the catchments is given in Figure 4 and their main characteristics are listed in **Table 1**  Catchment characteristicsC1C2C3C4C5C6C7C8C9C10C11G1G2

Paper: PMC3231374
